Paper: PMC12067993 (part 1 of 3)
Gene lists read by software from the paper's tables and supplementary files (Rummagene). Names were converted to human gene symbols, whatever the organism studied; row order is not kept.

Column: fphar-16-1557717.nxml-TABLE_8-Cluster
Genes (7): C2 C3 C4A C5 C6 C7 C9

Column: fphar-16-1557717.nxml-TABLE_9-Cluster
Genes (6): C2 C3 C4A C5 C6 C7

Column: Table1.xlsx-3_Chemical_composition_tatgets-Unnamed_2
Genes (484): ABCB1 ABCC1 ABCG2 ABL1 ACACB ACE ACHE ACKR3 ACP1 ADA ADAM17 ADK ADORA1 ADORA2A ADORA3 ADRA1A ADRA1B ADRA1D ADRA2A ADRA2B ADRA2C ADRB1 ADRB2 ADRB3 AHCY AHR AKR1B1 AKR1B10 AKT1 ALDH2 ALK ALOX12 ALOX15 ALOX5 ALOX5AP AMY1A ANPEP AOC3 APEX1 APH1A APH1B APP AR ARG1 ATR AURKA AURKB AVPR1A AXL BACE1 BCHE BIRC3 BRAF CA1 CA12 CA13 CA14 CA2 CA3 CA4 CA5A CA5B CA6 CA7 CA9 CALM1 CAPN1 CAPN2 CASP1 CASP3 CASP7 CBR1 CBX4 CBX7 CCKBR CCNA1 CCNA2 CCNB1 CCNB2 CCNB3 CCNC CCND1 CCNE1 CCNE2 CCR5 CD38 CD81 CDA CDC25A CDC25B CDC42 CDC7 CDK1 CDK2 CDK4 CDK5 CDK5R1 CDK6 CDK8 CDK9 CES1 CES2 CFTR CHEK1 CHRM1 CHRM2 CHRM4 CHRM5 CHRNA2 CHRNA3 CHRNA4 CHRNB2 CHRNB4 CHRND CMA1 CNR1 CNR2 CPT1A CSF1R CSNK2A1 CTSB CTSD CTSK CTSL CTSS CXCR3 CXCR4 CYP17A1 CYP19A1 CYP1A1 CYP1B1 CYP26A1 CYP2C19 CYP51A1 DHCR7 DHFR DNM1 DPP4 DRD1 DRD2 DRD3 DRD4 DRD5 DYRK1A EGFR EHMT1 EHMT2 EIF4E ELANE EPHX2 ESR1 ESR2 ESRRA F10 F2 F2R F3 FAAH FABP1 FABP2 FABP3 FABP4 FABP5 FAP FDFT1 FFAR1 FGFR1 FLT1 FLT3 FNTA FNTB FPR1 FPR2 FUCA1 FURIN FYN G6PD GAA GABBR1 GABBR2 GABRA1 GABRA2 GABRA3 GABRB2 GABRB3 GABRG2 GABRR1 GALR1 GALR2 GAPDH GBA1 GCGR GCK GHSR GLO1 GLRA1 GPR139 GPR35 GRB2 GRIA1 GRIN1 GRIN2A GRIN2B GRK6 GRM1 GRM4 GRM5 GSK3B HCRTR1 HCRTR2 HDAC1 HDAC10 HDAC11 HDAC2 HDAC3 HDAC4 HDAC6 HDAC8 HEXA HEXB HK1 HK2 HLA-A HLA-DRB1 HMGCR HPGD HPRT1 HRH1 HRH3 HSD11B1 HSD11B2 HSD17B1 HSD17B2 HSD17B3 HSPA5 HSPA8 HTR1A HTR2A HTR2B HTR2C HTR6 HTR7 IDH1 IDO1 IGF1R IKBKB IL1B IL2 IMPDH2 INSR ITGA4 ITGB1 ITK JAK1 JAK2 JAK3 KCNA3 KCNA5 KCNH2 KCNN1 KCNN2 KCNN3 KDM1A KDM4E KDR KIF11 KISS1R KIT LCK LNPEP LTB4R MAOA MAOB MAP2K1 MAPK1 MAPK14 MAPK3 MAPK8 MAPK9 MAPKAPK2 MAPT MC1R MC3R MC4R MC5R MCL1 MET MIF MLNR MLX MME MMP1 MMP12 MMP13 MMP14 MMP2 MMP3 MMP7 MMP8 MMP9 MTNR1A MTNR1B MTOR MYLK NAE1 NCOR2 NCSTN NISCH NMUR2 NOS1 NOS2 NOX4 NPC1L1 NPEPPS NPY4R NQO2 NR1H2 NR1H3 NR1H4 NR1I2 NR1I3 NR3C1 NR3C2 NTRK2 NTSR1 NTSR2 OGA OPRD1 OPRK1 OPRM1 OXTR PAM PAOX PARP1 PARP2 PARP3 PBK PDE10A PDE2A PDE4B PDE4D PDF PDGFRA PDGFRB PDYN PFKFB3 PGGT1B PGR PIK3CA PIK3CB PIK3CD PIK3CG PIM1 PLA2G1B PLA2G2A PLA2G4A PLG PLK1 PNMT PNP POLA1 POLB PPARA PPARD PPARG PPIA PPM1B PPP1CC PREP PRF1 PRKCA PRKCE PRKCG PRKCH PRKCQ PRKDC PRSS1 PSEN1 PSEN2 PSENEN PTGER1 PTGER2 PTGER4 PTGES PTGIR PTGS1 PTGS2 PTK2 PTK2B PTPN1 PTPN11 PTPN13 PTPN2 PTPN6 PTPRF PTPRS PYGM QPCT RAC1 RAF1 RBBP9 REN RNASE1 RNASE2 RORA RORC RPS6KA3 RPS6KB1 S1PR1 SAE1 SCD SERPINA6 SETD7 SHBG SHH SIGMAR1 SIRT1 SIRT2 SLC15A1 SLC18A2 SLC1A3 SLC22A12 SLC22A2 SLC22A6 SLC27A1 SLC47A1 SLC5A2 SLC6A1 SLC6A11 SLC6A13 SLC6A2 SLC6A3 SLC6A4 SOAT1 SOAT2 SQLE SRC SRD5A1 SRD5A2 SREBF2 SSTR2 SSTR4 ST6GAL1 STAT3 SYK TACR1 TACR2 TACR3 TBK1 TBXA2R TBXAS1 TDP2 TERT TGFB1 TGFBR1 TGM2 TK1 TLR8 TNF TNKS TNKS2 TOP1 TOP2A TPSAB1 TRHR TRPA1 TRPC6 TRPM8 TRPV1 TTK TTR TYK2 TYMP TYMS TYR UBA2 UGT2B7 VCP VDR WNT3A XBP1 XDH XIAP YARS1

Column: Table1.xlsx-3_Chemical_composition_tatgets-Unnamed_5
Genes (540): ABCB1 ABCC1 ABCG2 ABL1 ACACB ACHE ACLY ACP1 ADA ADAM17 ADCY1 ADK ADORA1 ADORA2A ADORA2B ADORA3 AGTR1 AHCY AHR AKR1A1 AKR1B1 AKR1B10 AKR1C1 AKR1C2 AKR1C3 AKR1C4 AKT1 ALDH1A1 ALK ALOX12 ALOX15 ALOX5 ALOX5AP ALPG ALPL AMD1 AMPD3 AMY1A APH1A APH1B APP AR ARG1 AURKA AURKB AVPR2 AXL BACE1 BCHE BCL2L1 BDKRB1 BRAF BRD4 BTK CA1 CA12 CA13 CA14 CA2 CA3 CA4 CA5A CA5B CA6 CA7 CA9 CACNA1B CACNA1H CAMK2B CAPN1 CAPNS1 CASP1 CASP2 CASP3 CASP6 CASP7 CASP8 CBR1 CCKBR CCNA1 CCNA2 CCNB1 CCNB2 CCNB3 CCND1 CCNE1 CCNE2 CCNT1 CCR1 CD38 CDA CDC25A CDC25B CDC25C CDK1 CDK2 CDK3 CDK4 CDK5 CDK5R1 CDK6 CDK9 CES1 CES2 CETP CFD CFTR CHEK1 CHRM1 CHRM2 CHRNA3 CHRNA4 CHRNA7 CHRNB2 CHRNB4 CISD1 CLK1 CLK2 CLK4 CMA1 CNR1 COMT CPA1 CPT1A CPT2 CREBBP CRHR1 CSF1R CSNK1A1 CSNK1D CSNK2A1 CTRC CTSB CTSH CTSK CTSL CTSS CXCR1 CXCR2 CYP17A1 CYP19A1 CYP1A1 CYP1A2 CYP1B1 CYP2C19 CYP2C9 CYP3A4 CYP51A1 DAO DAPK1 DCK DCTPP1 DHCR7 DHODH DNMT1 DPP4 DRD2 DRD3 DRD4 DUSP3 DUT DYRK1A DYRK1B ECE1 EGFR EGLN1 EIF2AK3 EIF4H ELANE ELOVL6 EP300 EPHA2 EPHX1 EPHX2 ERN1 ESR1 ESR2 ESRRA EZH2 F10 F2 F2R F3 FABP1 FABP2 FABP3 FABP4 FABP5 FADS1 FASN FBP1 FDFT1 FFAR1 FGF1 FGF2 FGFR1 FKBP1A FLT1 FLT3 FNTA FNTB FUCA1 FUT7 FYN G6PD GAA GABBR1 GABRA1 GABRA2 GABRA3 GABRA5 GABRB2 GABRB3 GABRG2 GAPDH GBA1 GLO1 GLRA1 GLRA2 GLUL GPBAR1 GPR139 GPR35 GPR84 GRIA1 GRIA2 GRIA4 GRIK1 GRIK2 GRIK5 GRIN1 GRIN2A GRK1 GRK6 GRM1 GRM2 GRM3 GRM4 GRM5 GRM6 GRM7 GRM8 GSK3B HAO1 HCRTR1 HCRTR2 HDAC1 HDAC4 HK1 HK2 HLCS HMGCR HPSE HRAS HRH1 HRH4 HSD11B1 HSD11B2 HSD17B1 HSD17B2 HSD17B3 HSP90AA1 HSPA5 HSPA8 HTR2A HTR2C HTR6 HTR7 ICAM1 IDH1 IDO1 IGF1R IGFBP3 IKBKB IL6 IMPDH1 IMPDH2 INSR IRAK4 ITGAL ITGB2 ITK JAK1 JAK2 JAK3 KCNA5 KCNH2 KCNK3 KCNK9 KCNMA1 KDM2A KDM4C KDM4E KDM5C KDR KIF11 LARS1 LCK LDHA LDHB LGALS3 LGALS7 LGALS9 LIMK2 LRRK2 MANBA MAOA MAOB MAP2K1 MAP3K12 MAP3K5 MAP3K9 MAP4K4 MAPK1 MAPK10 MAPK11 MAPK14 MAPK8 MAPKAPK2 MAPT MB MCL1 MDM2 MERTK MET METAP2 MGAT3 MGMT MIF MKNK1 MME MMP1 MMP12 MMP13 MMP2 MMP3 MMP7 MMP8 MMP9 MPEG1 MPG MPI MPO MTNR1A MTNR1B MTOR NAAA NAMPT NAT1 NCEH1 NCSTN NEK2 NEK6 NFE2L2 NOS1 NOS2 NOS3 NOX4 NPC1L1 NPY5R NQO2 NR1H2 NR1H3 NR1H4 NR1I2 NR1I3 NR3C1 NR3C2 NRAS NTRK1 NUAK1 OGA OPRD1 OPRK1 OXTR P2RX7 P2RY12 PABPC1 PANK3 PARP1 PDE10A PDE2A PDE3A PDE4B PDE4D PDE5A PDE7A PFKFB3 PGGT1B PGR PHF8 PIK3CA PIK3CB PIK3CD PIK3CG PIK3R1 PIM1 PIM2 PIM3 PIN1 PKN1 PLA2G1B PLAA PLEC PLK1 PNP POLB POLR1A PPARA PPARD PPARG PPIA PPM1A PPM1B PPP1CC PPP5C PREP PRKCA PRKCB PRKCD PRKCE PRKCG PRKCH PRKCQ PRKDC PRLHR PRSS1 PSEN1 PSEN2 PSENEN PSMB5 PTAFR PTGER1 PTGER2 PTGES PTGFR PTGS1 PTGS2 PTK2 PTPN1 PTPN11 PTPN2 PTPN22 PTPN6 PTPRF PTPRS PYGL RBP4 RELA REN RHOA RORA RORC RPS6KA3 S1PR3 SAE1 SCD SCN10A SCN2A SCN3A SCN5A SCN8A SCN9A SELP SERPINA6 SERPINE1 SHBG SHH SIGMAR1 SIRT2 SLC13A5 SLC18A3 SLC1A1 SLC22A12 SLC22A6 SLC27A4 SLC28A2 SLC28A3 SLC29A1 SLC2A1 SLC5A2 SLC6A2 SLC6A3 SLC6A4 SLC6A5 SLC6A9 SLC9A1 SMO SQLE SRC SRD5A1 SRD5A2 SREBF2 SSTR1 SSTR2 SSTR3 SSTR4 SSTR5 ST6GAL1 STAT3 SYK TACR1 TBXAS1 TDP1 TERT TGFBR1 TGM1 TGM2 THRA THRB TK1 TK2 TKT TLR9 TMIGD3 TNKS TNKS2 TOP1 TOP2A TPMT TRPC3 TRPC6 TRPM8 TRPV1 TSPO TTR TUBB1 TUBB3 TYMS TYR TYRO3 UBA2 UGCG UGT2B7 UPP1 VARS1 VDR VEGFA WNT3A XDH

Column: Table1.xlsx-3_Chemical_composition_tatgets-Unnamed_8
Genes (313): ABCB1 ABCC1 ABCG2 ACHE ADORA1 ADORA2A ADORA3 ADRA1A ADRA1D ADRA2A ADRA2B ADRA2C AHR AKR1A1 AKR1B1 AKR1B10 AKR1C1 AKR1C2 AKR1C3 AKR1C4 AKT1 ALDH2 ALK ALOX12 ALOX15 ALOX5 ALOX5AP ALPL AMY1A APEX1 APH1A APH1B APP AR ARG1 AURKA AURKB AVPR2 AXL BACE1 BAD BCHE BCL2 BCL2L1 BRAF CA1 CA12 CA13 CA14 CA2 CA3 CA4 CA5A CA5B CA6 CA7 CA9 CALM1 CAMK2B CBR1 CCNA1 CCNA2 CCNB1 CCNB2 CCNB3 CCNE1 CCNT1 CD38 CDC25B CDK1 CDK2 CDK3 CDK4 CDK5 CDK5R1 CDK6 CDK9 CES1 CES2 CFTR CHRM1 CHRM2 CHRM3 CHRM4 CHRM5 CHRNA3 CHRNA4 CHRNA7 CHRNB2 CHRNB4 CLK1 COMT CRHR1 CSNK2A1 CTSB CXCR1 CYP19A1 CYP1A1 CYP1A2 CYP1B1 CYP2C9 CYP2D6 CYP3A4 DAO DAPK1 DCTPP1 DHFR DNM1 DNMT1 DRD1 DRD2 DRD3 DRD4 DUSP1 DUSP3 DYRK1A DYRK1B EDNRA EGFR EGLN1 ELANE ERN1 ESR1 ESR2 ESRRA ESRRB F10 F2 F3 FADS1 FDFT1 FFAR1 FGF1 FGF2 FGFR1 FLT3 FOLH1 FTO FUT4 FUT7 FYN GLO1 GPR35 GRK6 GRM2 GRM5 GSK3B GUSB HCAR2 HDAC2 HDAC4 HDAC5 HDAC7 HDAC9 HLCS HNF4A HPSE HSD11B1 HSD17B1 HSD17B14 HSD17B2 HSD17B3 HSP90AA1 HTR1B HTR2A HTR2B HTR2C HTR6 IDE IDO1 IGF1R IGFBP1 IGFBP2 IGFBP3 IGFBP4 IGFBP5 IGFBP6 IKBKB IL2 ILK INMT INSR KDM3A KDM4A KDM4C KDM4E KDM6B KDR KIT KLK1 KLK2 LCK LDHA LDHB LGALS3 LGALS4 LGALS8 LTB4R MAOA MAOB MAP2K1 MAP4K4 MAPK3 MAPT MB MCL1 MET MGAM MIF MMP1 MMP12 MMP13 MMP2 MMP3 MMP9 MPG MPO MYLK NAE1 NCSTN NEK2 NEK6 NOS2 NOX4 NQO2 NTRK1 NTRK2 NUAK1 ODC1 OPRD1 PARP1 PDE5A PFKFB3 PGD PGF PGR PIK3CA PIK3CB PIK3CG PIK3R1 PIM1 PIM2 PIM3 PKN1 PLA2G10 PLA2G1B PLA2G2A PLA2G4A PLA2G5 PLAA PLAT PLAU PLG PLK1 POLB PON1 PPARA PPARG PRKDC PRMT1 PSEN1 PSEN2 PSENEN PTGER1 PTGER2 PTGER3 PTGS1 PTGS2 PTK2 PTPN1 PTPRS PYGL RORC RXRA SERPINE1 SHBG SIGMAR1 SIRT1 SIRT2 SLC22A12 SLC5A2 SLC6A2 SNCA SQLE SRC ST3GAL3 ST6GAL1 STAT1 STAT3 STS SYK TAAR1 TACR2 TAS2R31 TBXAS1 TERT TLR4 TLR9 TNKS TNKS2 TOP1 TOP2A TPMT TRPA1 TRPV1 TTR TYMS TYR VCP VEGFA WEE1 XDH YWHAG

Column: Table1.xlsx-3_Chemical_composition_tatgets-Unnamed_11
Genes (873): AAK1 ABAT ABCB1 ABCC1 ABCG2 ABL1 ACACB ACE ACHE ACP1 ACVR1 ADAM10 ADAM17 ADAM9 ADAMTS4 ADAMTS5 ADCY1 ADCY5 ADK ADORA1 ADORA2A ADORA2B ADORA3 ADRA1A ADRA1B ADRA2A ADRA2B ADRA2C ADRB1 ADRB2 ADRM1 AGPAT2 AGTR1 AHR AKR1A1 AKR1B1 AKR1B10 AKR1C1 AKR1C2 AKR1C3 AKR1C4 AKT1 ALDH2 ALK ALOX12 ALOX15 ALOX15B ALOX5 ALOX5AP ALPG ALPL AMPD2 AMY1A ANPEP APEX1 APH1A APH1B APP AR ARG1 ASAH1 ATM ATP12A ATP2A1 ATR AURKA AURKB AURKC AVPR1A AVPR2 AXL BACE1 BACE2 BAD BAX BCAT2 BCHE BCL2 BCL2A1 BCL2L1 BDKRB1 BDKRB2 BLK BMP1 BMP4 BMX BRAF BRD4 BTK C5AR1 CA1 CA12 CA13 CA14 CA2 CA3 CA4 CA5A CA5B CA6 CA7 CA9 CACNA1C CACNA2D1 CALCA CALCRL CALM1 CAMK2B CAPN1 CAPN2 CAPNS1 CASK CASP3 CASP6 CASP7 CASR CBR1 CCKAR CCKBR CCNA1 CCNA2 CCNB1 CCNB2 CCNB3 CCND1 CCND2 CCND3 CCNE1 CCNE2 CCNT1 CCR1 CCR3 CCR4 CCR9 CD38 CD81 CDC25A CDC25B CDC25C CDC42BPA CDC7 CDK1 CDK2 CDK3 CDK4 CDK5 CDK5R1 CDK6 CDK7 CDK8 CDK9 CES1 CES2 CFD CFTR CHEK1 CHEK2 CHRM1 CHRM2 CHRNA4 CHRNA5 CHRNA7 CHRNB2 CHRNE CHUK CISD1 CLK1 CLK3 CMA1 CNOT7 CNR1 CNR2 COMT COQ8B CPA1 CPA3 CPT1A CPT2 CREBBP CRHR1 CSF1R CSK CSNK1A1 CSNK1D CSNK1G1 CSNK1G2 CSNK2A1 CTNNB1 CTRC CTSA CTSB CTSD CTSG CTSK CTSL CTSS CTSV CXCR1 CXCR2 CXCR3 CXCR4 CYP11B1 CYP11B2 CYP17A1 CYP19A1 CYP1A1 CYP1A2 CYP1B1 CYP24A1 CYP2C19 CYP2C9 CYP2D6 CYP3A4 CYP51A1 CYSLTR1 DAO DAPK1 DAPK2 DAPK3 DBF4 DCTPP1 DDX3X DGAT1 DHCR7 DHFR DHODH DMPK DNM1 DNTT DPP4 DPP7 DRD1 DRD2 DRD3 DRD4 DRD5 DSTYK DUSP3 DUT DYRK1A DYRK1B DYRK2 EDNRA EDNRB EEF2K EGFR EGLN1 EIF2AK3 EIF4A1 EIF4H ELANE ENPP1 EP300 EPAS1 EPHA1 EPHA2 EPHA3 EPHA4 EPHA5 EPHA6 EPHA7 EPHA8 EPHB1 EPHB2 EPHB3 EPHB4 EPHX1 EPHX2 ERBB2 ERCC5 ERN1 ESR1 ESR2 ESRRA ESRRB EZH2 EZR F10 F11 F2 F2R F2RL1 F3 F9 FAAH FABP1 FABP2 FABP3 FABP4 FABP5 FADS1 FAP FASN FBP1 FCER2 FDFT1 FEN1 FFAR1 FGFR1 FGFR2 FGFR3 FGFR4 FGR FKBP1A FLT1 FLT3 FLT4 FNTA FNTB FPR2 FTO FYN G6PD GAA GABBR1 GABRA1 GABRA2 GABRA3 GABRA5 GABRA6 GABRB2 GABRB3 GABRG2 GAK GBA1 GBA2 GC GCGR GCK GLI1 GLI2 GLO1 GLRA1 GLUL GPBAR1 GPR119 GPR35 GPR55 GPR84 GRIA1 GRIA2 GRIN1 GRIN2A GRIN2B GRK2 GRK3 GRK5 GRK6 GRK7 GRM1 GRM2 GRM4 GRM5 GSK3A GSK3B GSR GSTA1 GSTM1 GSTM2 GSTP1 GUSB GZMB HAO1 HCK HCRTR1 HCRTR2 HDAC1 HDAC10 HDAC11 HDAC2 HDAC3 HDAC4 HDAC5 HDAC6 HDAC7 HDAC8 HDAC9 HIF1A HIPK4 HMGCR HNF4A HNMT HPGD HPGDS HRH3 HRH4 HSD11B1 HSD11B2 HSD17B1 HSD17B14 HSD17B2 HSD17B3 HSP90AA1 HSP90AB1 HSP90B1 HSPA5 HTR1A HTR1B HTR2A HTR2B HTR2C HTR3A HTR6 HTR7 HTT IARS1 ICAM1 IDH1 IDO1 IGF1R IGFBP1 IGFBP2 IGFBP3 IGFBP4 IGFBP5 IGFBP6 IKBKB IL1B IL2 IL6 IMPDH1 IMPDH2 INCENP INSR IRAK1 IRAK4 ITGA2B ITGA4 ITGA5 ITGAL ITGAV ITGB1 ITGB2 ITGB3 ITK JAK1 JAK2 JAK3 JUN KAT2B KCNA3 KCNA5 KCNH2 KCNK3 KCNK9 KCNMA1 KDM1A KDM3A KDM4A KDM4B KDM4C KDM4D KDM4E KDM5A KDM5B KDM5C KDM6B KDR KIF11 KISS1R KIT KLK1 KLK2 KLKB1 LCK LDHA LDHB LDLR LIMK1 LIPC LIPG LNPEP LRP6 LRRK2 LTA4H LTB4R LYN MAOA MAOB MAP2K1 MAP2K2 MAP2K3 MAP2K4 MAP3K1 MAP3K12 MAP3K20 MAP3K5 MAP3K8 MAP3K9 MAP4K4 MAPK1 MAPK10 MAPK14 MAPK3 MAPK8 MAPK9 MAPKAPK2 MAPKAPK5 MAPT MARK1 MARK2 MAST3 MBD2 MCHR1 MCL1 MDM2 MDM4 ME1 MELK MERTK MET METAP1 MGAM MGLL MGMT MIF MKNK1 MKNK2 MME MMP1 MMP10 MMP12 MMP13 MMP14 MMP15 MMP16 MMP2 MMP25 MMP26 MMP3 MMP7 MMP8 MMP9 MPEG1 MPG MPI MPO MT-CO2 MT-ND4 MTNR1A MTNR1B MTOR MYLK NAAA NAE1 NCOR1 NCOR2 NCSTN NEK1 NEK2 NEK6 NFKB1 NLRP3 NOS1 NOS2 NOS3 NOX1 NOX4 NPC1L1 NPY1R NPY5R NQO2 NR1H2 NR1H3 NR1H4 NR1I2 NR1I3 NR3C1 NR3C2 NR4A1 NTRK1 NTRK2 NUAK1 OAT ODC1 OPRD1 OPRK1 OPRL1 OPRM1 P2RX3 P2RX7 P2RY1 PABPC1 PAK4 PARP1 PARP10 PCNA PCSK7 PDCD4 PDE10A PDE2A PDE4A PDE4B PDE4C PDE4D PDE5A PDE7A PDGFRA PDGFRB PDK1 PDPK1 PFKFB3 PGF PGGT1B PGK1 PGR PHKG2 PI4KB PIK3C2G PIK3CA PIK3CB PIK3CD PIK3CG PIK3R1 PIM1 PIM2 PIM3 PIP4K2C PIP5K1C PITRM1 PKN1 PLA2G10 PLA2G1B PLA2G2A PLA2G4A PLA2G5 PLA2G7 PLAA PLAT PLAU PLCG1 PLEC PLG PLK1 PLK3 PLK4 PNMT POLA1 POLB PON1 PPARA PPARD PPARG PPIA PPP2CA PPP5C PRCP PREP PRF1 PRKACA PRKCA PRKCB PRKCD PRKCE PRKCG PRKCH PRKCI PRKCQ PRKCZ PRKD1 PRKDC PRKG2 PROKR1 PRSS1 PRSS3 PSEN1 PSEN2 PSENEN PSMA1 PSMA2 PSMA3 PSMA4 PSMA5 PSMA6 PSMA7 PSMA8 PSMB1 PSMB10 PSMB11 PSMB2 PSMB3 PSMB4 PSMB5 PSMB6 PSMB7 PSMB8 PSMB9 PSMC1 PSMC2 PSMC3 PSMC4 PSMC5 PSMC6 PSMD1 PSMD11 PSMD12 PSMD13 PSMD14 PSMD2 PSMD3 PSMD4 PSMD6 PSMD7 PSMD8 PTAFR PTGDR PTGDR2 PTGER1 PTGER2 PTGER3 PTGER4 PTGES PTGFR PTGIR PTGS1 PTGS2 PTK2 PTK2B PTK6 PTPN1 PTPN11 PTPN2 PTPN6 PTPRA PTPRC PTPRF PTPRS PYGL QPCT QPCTL RAC1 RAF1 RARA RARG RASGRP3 RELA REN RET ROCK1 ROCK2 RORA RORC ROS1 RPS6KA1 RPS6KA2 RPS6KA3 RPS6KA4 RPS6KA5 RPS6KB1 RPS6KB2 RXRA S1PR1 S1PR2 S1PR3 S1PR5 SAE1 SCARB1 SCD SCN2A SCN4A SCN5A SCN9A SEM1 SERPINA6 SERPINE1 SETD7 SF3B3 SGK1 SHBG SHH SIGMAR1 SIRT1 SIRT2 SLC10A1 SLC10A2 SLC16A1 SLC1A3 SLC22A12 SLC22A6 SLC27A4 SLC28A2 SLC28A3 SLC29A1 SLC2A1 SLC2A2 SLC2A3 SLC5A1 SLC5A2 SLC5A4 SLC6A2 SLC6A3 SLC6A4 SLC8A1 SLC9A1 SMARCA2 SNCA SOAT1 SOAT2 SPHK1 SPHK2 SQLE SRC SRD5A1 SRD5A2 SREBF2 ST6GAL1 STAT3 STAT6 STK10 STK16 STK17A STK17B STS SYK TACR1 TACR2 TACR3 TAOK2 TAS2R31 TBXA2R TBXAS1 TEK TERT TGFB1 TGFBR1 TGFBR2 TGM2 TH THRA THRB TKT TLR7 TLR9 TMPRSS11D TNF TNK2 TNKS TNKS2 TNNC1 TNNI3 TNNI3K TNNT2 TOP1 TOP2A TRPA1 TRPM8 TRPV1 TSPO TTK TTR TUBB1 TUBB3 TXK TYK2 TYMS TYR TYRO3 UBA2 UBLCP1 UGCG UGT2B7 UQCRB VCP VDR VEGFA WDR5 WEE1 WNT3A XDH XIAP XPO1 YES1 YWHAG

Column: Table1.xlsx-3_Chemical_composition_tatgets-Unnamed_14
Genes (606): ABCB1 ABCC9 ABL1 ACHE ACP1 ACVRL1 ADA ADAM10 ADAM17 ADCY1 ADK ADORA1 ADORA2A ADORA2B ADORA3 ADRB2 ADRM1 AGL AGTR1 AKR1B1 AKR1B10 AKR1C3 AKT2 AKT3 ALK ALOX5 AMPD2 AMPD3 APH1A APH1B APP AR ATP12A ATP2A1 AURKA AURKB AURKC AVPR1A AVPR1B AVPR2 AXL BACE1 BACE2 BAD BCHE BCL2 BCL2L1 BDKRB1 BLK BRAF BRD2 BRD3 BRD4 BRPF1 BRS3 BTK C5AR1 CA1 CA12 CA2 CA9 CACNA1H CALCRL CAMK1 CAMK2D CAMK4 CAPN1 CAPN2 CASP1 CASP3 CASP6 CASP7 CASP8 CASR CCKAR CCKBR CCNA1 CCNA2 CCNB1 CCNB2 CCNB3 CCNC CCND1 CCNE1 CCNE2 CCNH CCNT1 CCR1 CCR9 CD38 CD81 CDC25A CDC25B CDC42BPA CDK1 CDK2 CDK4 CDK5 CDK5R1 CDK6 CDK7 CDK8 CDK9 CDKL3 CDKL5 CES1 CES2 CETP CFD CHEK1 CHEK2 CHRM1 CHRM2 CHRM3 CHRM4 CHRM5 CHRNA7 CHUK CILK1 CLK1 CLK2 CLK3 CNR1 CNR2 CREBBP CRHR1 CSF1R CSNK1A1 CSNK1D CSNK1G1 CSNK1G2 CSNK2A1 CSNK2A2 CTSB CTSD CTSE CTSG CTSK CTSL CTSS CTSV CX3CR1 CXCR1 CXCR2 CXCR3 CYP11B1 CYP11B2 CYP17A1 CYP19A1 CYP24A1 CYP27B1 CYP2C19 CYP2C9 CYP2D6 CYP51A1 DAPK1 DAPK2 DAPK3 DGAT1 DHCR7 DNTT DRD1 DRD2 DRD3 DRD4 DSTYK DUT DYRK1A DYRK2 EBP EDNRA EIF4A1 EIF4H ELANE EPHB3 EPHB4 EPHX2 ERBB2 ERBB4 ERN1 ESR1 ESR2 EZH2 F10 F2 F2R F2RL1 F7 F9 FAAH FABP1 FABP3 FABP4 FABP5 FASN FCER2 FDFT1 FER FES FFAR1 FGFR1 FGFR2 FGFR3 FKBP1A FLT1 FLT3 FLT4 FNTA FNTB FUCA1 FYN G6PD GAA GABRA5 GALR1 GALR2 GBA1 GBA2 GC GCGR GCK GLRA1 GLUL GPBAR1 GPR119 GPR18 GPR55 GPR88 GRB2 GRIA2 GRIN1 GRIN2A GRK6 GRK7 GRM2 GRM5 GSK3A GSK3B GSTM1 GYS1 HCK HCRTR1 HCRTR2 HDAC1 HDAC3 HDAC6 HIPK2 HIPK3 HIPK4 HMGCR HNF4A HPGDS HRH1 HSD11B1 HSD11B2 HSD17B2 HSD17B3 HSP90AA1 HSP90AB1 HTR1D HTR2A HTR2C HTR7 HUNK ICAM1 ICMT IDO1 IGF1R IKBKB IKBKE IL6 IL6ST IMPDH1 IMPDH2 INSR IRAK4 ITGAL ITK JAK1 JAK2 JAK3 JUN KCNA3 KCNA5 KCNE1 KCNH2 KCNK3 KCNQ1 KDR KIF11 KIT KLK3 KLK5 LCK LDHA LIMK1 LIMK2 LIPE LIPG LRRK2 LSS LTB4R LYN LYPLA2 MAK MAN2A1 MAP2 MAP2K1 MAP2K2 MAP2K3 MAP2K4 MAP2K5 MAP2K6 MAP2K7 MAP3K1 MAP3K11 MAP3K12 MAP3K13 MAP3K14 MAP3K15 MAP3K6 MAP3K9 MAPK1 MAPK10 MAPK12 MAPK13 MAPK14 MAPK3 MAPK8 MAPK9 MAPKAPK2 MAPKAPK5 MARK2 MAST1 MCHR1 MCL1 MDM2 MERTK MET METAP1 MGAM MGLL MKNK2 MMP1 MMP13 MMP14 MMP2 MMP3 MMP7 MMP8 MMP9 MOGAT2 MTAP MTNR1B MTOR MYLK MYLK2 NAMPT NCOR2 NCSTN NMT1 NOS1 NOS2 NOS3 NPC1L1 NPY2R NPY5R NQO1 NQO2 NR1H2 NR1H3 NR1H4 NR1I2 NR1I3 NR3C1 NR3C2 NTRK1 NTRK2 NUDT1 OGT OPRD1 OPRK1 OPRL1 OPRM1 OXSR1 OXTR P2RX3 P2RX7 P2RY12 PABPC1 PAK1 PAK2 PAK3 PARP1 PARP3 PCSK7 PDCD4 PDE10A PDE11A PDE1B PDE2A PDE3A PDE3B PDE4A PDE4B PDE4D PDE5A PDE6A PDE7A PDE9A PDGFRA PDGFRB PDK1 PDPK1 PER2 PFKFB3 PGA5 PGC PGGT1B PGR PHKG2 PI4KB PIK3C2A PIK3C2G PIK3CA PIK3CB PIK3CD PIK3CG PIK3R1 PIM1 PIM2 PIM3 PIP4K2C PKN2 PLA2G1B PLA2G2A PLA2G7 PLK1 PLK3 PNP POLA1 POLB PPARA PPARD PPARG PPOX PPP1CA PPP2CA PRCP PREP PRKAA2 PRKCA PRKCB PRKCD PRKCE PRKCG PRKCH PRKCQ PRKCZ PRKD3 PRKDC PRP4K PRPF4 PSEN1 PSEN2 PSENEN PSMA1 PSMA2 PSMA3 PSMA4 PSMA5 PSMA6 PSMA7 PSMA8 PSMB1 PSMB10 PSMB11 PSMB2 PSMB3 PSMB4 PSMB5 PSMB6 PSMB7 PSMB8 PSMB9 PSMC1 PSMC2 PSMC3 PSMC4 PSMC5 PSMC6 PSMD1 PSMD11 PSMD12 PSMD13 PSMD14 PSMD2 PSMD3 PSMD4 PSMD6 PSMD7 PSMD8 PTGDR PTGER1 PTGER2 PTGER3 PTGES PTGFR PTGIR PTGS1 PTGS2 PTK2 PTK6 PTPN1 PTPN11 PTPN2 PTPN6 PTPRF PTPRS PYGL PYGM QRFPR RAF1 REN RET ROCK1 ROCK2 RORA RORC ROS1 RPS6KA1 RPS6KA3 RPS6KA4 RPS6KB1 RXRA S1PR1 S1PR3 SAE1 SBK1 SCARB1 SCD SCN9A SELE SEM1 SERPINA6 SF3B3 SHBG SI SIGMAR1 SIRT2 SLC10A2 SLC16A1 SLC22A6 SLC29A1 SLC5A2 SLC6A2 SLC6A3 SLC6A4 SMO SMYD2 SNRK SOAT1 SORD SQLE SRC SRD5A2 SREBF2 SSTR3 STAT3 STAT6 STK38 STK39 SYK TACR1 TACR2 TACR3 TAOK2 TBK1 TERT TGFBR1 TGM2 THRB TK1 TK2 TKT TNF TNK2 TOP1 TOP2A TRPA1 TRPV1 TRPV4 TSPO TTL TYK2 TYMP TYMS TYRO3 UBA2 UGCG UGT2B7 VAV1 VCAM1 VDR VHL YES1

Column: Table1.xlsx-3_Chemical_composition_tatgets-Unnamed_16; Table1.xlsx-8_Intersection_targets-Drug_targets
Genes (1164): AAK1 ABAT ABCB1 ABCC1 ABCC9 ABCG2 ABL1 ACACB ACE ACHE ACKR3 ACLY ACP1 ACVR1 ACVRL1 ADA ADAM10 ADAM17 ADAM9 ADAMTS4 ADAMTS5 ADCY1 ADCY5 ADK ADORA1 ADORA2A ADORA2B ADORA3 ADRA1A ADRA1B ADRA1D ADRA2A ADRA2B ADRA2C ADRB1 ADRB2 ADRB3 ADRM1 AGL AGPAT2 AGTR1 AHCY AHR AKR1A1 AKR1B1 AKR1B10 AKR1C1 AKR1C2 AKR1C3 AKR1C4 AKT1 AKT2 AKT3 ALDH1A1 ALDH2 ALK ALOX12 ALOX15 ALOX15B ALOX5 ALOX5AP ALPG ALPL AMD1 AMPD2 AMPD3 AMY1A ANPEP AOC3 APEX1 APH1A APH1B APP AR ARG1 ASAH1 ATM ATP12A ATP2A1 ATR AURKA AURKB AURKC AVPR1A AVPR1B AVPR2 AXL BACE1 BACE2 BAD BAX BCAT2 BCHE BCL2 BCL2A1 BCL2L1 BDKRB1 BDKRB2 BIRC3 BLK BMP1 BMP4 BMX BRAF BRD2 BRD3 BRD4 BRPF1 BRS3 BTK C5AR1 CA1 CA12 CA13 CA14 CA2 CA3 CA4 CA5A CA5B CA6 CA7 CA9 CACNA1B CACNA1C CACNA1H CACNA2D1 CALCA CALCRL CALM1 CAMK1 CAMK2B CAMK2D CAMK4 CAPN1 CAPN2 CAPNS1 CASK CASP1 CASP2 CASP3 CASP6 CASP7 CASP8 CASR CBR1 CBX4 CBX7 CCKAR CCKBR CCNA1 CCNA2 CCNB1 CCNB2 CCNB3 CCNC CCND1 CCND2 CCND3 CCNE1 CCNE2 CCNH CCNT1 CCR1 CCR3 CCR4 CCR5 CCR9 CD38 CD81 CDA CDC25A CDC25B CDC25C CDC42 CDC42BPA CDC7 CDK1 CDK2 CDK3 CDK4 CDK5 CDK5R1 CDK6 CDK7 CDK8 CDK9 CDKL3 CDKL5 CES1 CES2 CETP CFD CFTR CHEK1 CHEK2 CHRM1 CHRM2 CHRM3 CHRM4 CHRM5 CHRNA2 CHRNA3 CHRNA4 CHRNA5 CHRNA7 CHRNB2 CHRNB4 CHRND CHRNE CHUK CILK1 CISD1 CLK1 CLK2 CLK3 CLK4 CMA1 CNOT7 CNR1 CNR2 COMT COQ8B CPA1 CPA3 CPT1A CPT2 CREBBP CRHR1 CSF1R CSK CSNK1A1 CSNK1D CSNK1G1 CSNK1G2 CSNK2A1 CSNK2A2 CTNNB1 CTRC CTSA CTSB CTSD CTSE CTSG CTSH CTSK CTSL CTSS CTSV CX3CR1 CXCR1 CXCR2 CXCR3 CXCR4 CYP11B1 CYP11B2 CYP17A1 CYP19A1 CYP1A1 CYP1A2 CYP1B1 CYP24A1 CYP26A1 CYP27B1 CYP2C19 CYP2C9 CYP2D6 CYP3A4 CYP51A1 CYSLTR1 DAO DAPK1 DAPK2 DAPK3 DBF4 DCK DCTPP1 DDX3X DGAT1 DHCR7 DHFR DHODH DMPK DNM1 DNMT1 DNTT DPP4 DPP7 DRD1 DRD2 DRD3 DRD4 DRD5 DSTYK DUSP1 DUSP3 DUT DYRK1A DYRK1B DYRK2 EBP ECE1 EDNRA EDNRB EEF2K EGFR EGLN1 EHMT1 EHMT2 EIF2AK3 EIF4A1 EIF4E EIF4H ELANE ELOVL6 ENPP1 EP300 EPAS1 EPHA1 EPHA2 EPHA3 EPHA4 EPHA5 EPHA6 EPHA7 EPHA8 EPHB1 EPHB2 EPHB3 EPHB4 EPHX1 EPHX2 ERBB2 ERBB4 ERCC5 ERN1 ESR1 ESR2 ESRRA ESRRB EZH2 EZR F10 F11 F2 F2R F2RL1 F3 F7 F9 FAAH FABP1 FABP2 FABP3 FABP4 FABP5 FADS1 FAP FASN FBP1 FCER2 FDFT1 FEN1 FER FES FFAR1 FGF1 FGF2 FGFR1 FGFR2 FGFR3 FGFR4 FGR FKBP1A FLT1 FLT3 FLT4 FNTA FNTB FOLH1 FPR1 FPR2 FTO FUCA1 FURIN FUT4 FUT7 FYN G6PD GAA GABBR1 GABBR2 GABRA1 GABRA2 GABRA3 GABRA5 GABRA6 GABRB2 GABRB3 GABRG2 GABRR1 GAK GALR1 GALR2 GAPDH GBA1 GBA2 GC GCGR GCK GHSR GLI1 GLI2 GLO1 GLRA1 GLRA2 GLUL GPBAR1 GPR119 GPR139 GPR18 GPR35 GPR55 GPR84 GPR88 GRB2 GRIA1 GRIA2 GRIA4 GRIK1 GRIK2 GRIK5 GRIN1 GRIN2A GRIN2B GRK1 GRK2 GRK3 GRK5 GRK6 GRK7 GRM1 GRM2 GRM3 GRM4 GRM5 GRM6 GRM7 GRM8 GSK3A GSK3B GSR GSTA1 GSTM1 GSTM2 GSTP1 GUSB GYS1 GZMB HAO1 HCAR2 HCK HCRTR1 HCRTR2 HDAC1 HDAC10 HDAC11 HDAC2 HDAC3 HDAC4 HDAC5 HDAC6 HDAC7 HDAC8 HDAC9 HEXA HEXB HIF1A HIPK2 HIPK3 HIPK4 HK1 HK2 HLA-A HLA-DRB1 HLCS HMGCR HNF4A HNMT HPGD HPGDS HPRT1 HPSE HRAS HRH1 HRH3 HRH4 HSD11B1 HSD11B2 HSD17B1 HSD17B14 HSD17B2 HSD17B3 HSP90AA1 HSP90AB1 HSP90B1 HSPA5 HSPA8 HTR1A HTR1B HTR1D HTR2A HTR2B HTR2C HTR3A HTR6 HTR7 HTT HUNK IARS1 ICAM1 ICMT IDE IDH1 IDO1 IGF1R IGFBP1 IGFBP2 IGFBP3 IGFBP4 IGFBP5 IGFBP6 IKBKB IKBKE IL1B IL2 IL6 IL6ST ILK IMPDH1 IMPDH2 INCENP INMT INSR IRAK1 IRAK4 ITGA2B ITGA4 ITGA5 ITGAL ITGAV ITGB1 ITGB2 ITGB3 ITK JAK1 JAK2 JAK3 JUN KAT2B KCNA3 KCNA5 KCNE1 KCNH2 KCNK3 KCNK9 KCNMA1 KCNN1 KCNN2 KCNN3 KCNQ1 KDM1A KDM2A KDM3A KDM4A KDM4B KDM4C KDM4D KDM4E KDM5A KDM5B KDM5C KDM6B KDR KIF11 KISS1R KIT KLK1 KLK2 KLK3 KLK5 KLKB1 LARS1 LCK LDHA LDHB LDLR LGALS3 LGALS4 LGALS7 LGALS8 LGALS9 LIMK1 LIMK2 LIPC LIPE LIPG LNPEP LRP6 LRRK2 LSS LTA4H LTB4R LYN LYPLA2 MAK MAN2A1 MANBA MAOA MAOB MAP2 MAP2K1 MAP2K2 MAP2K3 MAP2K4 MAP2K5 MAP2K6 MAP2K7 MAP3K1 MAP3K11 MAP3K12 MAP3K13 MAP3K14 MAP3K15 MAP3K20 MAP3K5 MAP3K6 MAP3K8 MAP3K9 MAP4K4 MAPK1 MAPK10 MAPK11 MAPK12 MAPK13 MAPK14 MAPK3 MAPK8 MAPK9 MAPKAPK2 MAPKAPK5 MAPT MARK1 MARK2 MAST1 MAST3 MB MBD2 MC1R MC3R MC4R MC5R MCHR1 MCL1 MDM2 MDM4 ME1 MELK MERTK MET METAP1 METAP2 MGAM MGAT3 MGLL MGMT MIF MKNK1 MKNK2 MLNR MLX MME MMP1 MMP10 MMP12 MMP13 MMP14 MMP15 MMP16 MMP2 MMP25 MMP26 MMP3 MMP7 MMP8 MMP9 MOGAT2 MPEG1 MPG MPI MPO MT-CO2 MT-ND4 MTAP MTNR1A MTNR1B MTOR MYLK MYLK2 NAAA NAE1 NAMPT NAT1 NCEH1 NCOR1 NCOR2 NCSTN NEK1 NEK2 NEK6 NFE2L2 NFKB1 NISCH NLRP3 NMT1 NMUR2 NOS1 NOS2 NOS3 NOX1 NOX4 NPC1L1 NPEPPS NPY1R NPY2R NPY4R NPY5R NQO1 NQO2 NR1H2 NR1H3 NR1H4 NR1I2 NR1I3 NR3C1 NR3C2 NR4A1 NRAS NTRK1 NTRK2 NTSR1 NTSR2 NUAK1 NUDT1 OAT ODC1 OGA OGT OPRD1 OPRK1 OPRL1 OPRM1 OXSR1 OXTR P2RX3 P2RX7 P2RY1 P2RY12 PABPC1 PAK1 PAK2 PAK3 PAK4 PAM PANK3 PAOX PARP1 PARP10 PARP2 PARP3 PBK PCNA PCSK7 PDCD4 PDE10A PDE11A PDE1B PDE2A PDE3A PDE3B PDE4A PDE4B PDE4C PDE4D PDE5A PDE6A PDE7A PDE9A PDF PDGFRA PDGFRB PDK1 PDPK1 PDYN PER2 PFKFB3 PGA5 PGC PGD PGF PGGT1B PGK1 PGR PHF8 PHKG2 PI4KB PIK3C2A PIK3C2G PIK3CA PIK3CB PIK3CD PIK3CG PIK3R1 PIM1 PIM2 PIM3 PIN1 PIP4K2C PIP5K1C PITRM1 PKN1 PKN2 PLA2G10 PLA2G1B PLA2G2A PLA2G4A PLA2G5 PLA2G7 PLAA PLAT PLAU PLCG1 PLEC PLG PLK1 PLK3 PLK4 PNMT PNP POLA1 POLB POLR1A PON1 PPARA PPARD PPARG PPIA PPM1A PPM1B PPOX PPP1CA PPP1CC PPP2CA PPP5C PRCP PREP PRF1 PRKAA2 PRKACA PRKCA PRKCB PRKCD PRKCE PRKCG PRKCH PRKCI PRKCQ PRKCZ PRKD1 PRKD3 PRKDC PRKG2 PRLHR PRMT1 PROKR1 PRP4K PRPF4 PRSS1 PRSS3 PSEN1 PSEN2 PSENEN PSMA1 PSMA2 PSMA3 PSMA4 PSMA5 PSMA6 PSMA7 PSMA8 PSMB1 PSMB10 PSMB11 PSMB2 PSMB3 PSMB4 PSMB5 PSMB6 PSMB7 PSMB8 PSMB9 PSMC1 PSMC2 PSMC3 PSMC4 PSMC5 PSMC6 PSMD1 PSMD11 PSMD12 PSMD13 PSMD14 PSMD2 PSMD3 PSMD4 PSMD6 PSMD7 PSMD8 PTAFR PTGDR PTGDR2 PTGER1 PTGER2 PTGER3 PTGER4 PTGES PTGFR PTGIR PTGS1 PTGS2 PTK2 PTK2B PTK6 PTPN1 PTPN11 PTPN13 PTPN2 PTPN22 PTPN6 PTPRA PTPRC PTPRF PTPRS PYGL PYGM QPCT QPCTL QRFPR RAC1 RAF1 RARA RARG RASGRP3 RBBP9 RBP4 RELA REN RET RHOA RNASE1 RNASE2 ROCK1 ROCK2 RORA RORC ROS1 RPS6KA1 RPS6KA2 RPS6KA3 RPS6KA4 RPS6KA5 RPS6KB1 RPS6KB2 RXRA S1PR1 S1PR2 S1PR3 S1PR5 SAE1 SBK1 SCARB1 SCD SCN10A SCN2A SCN3A SCN4A SCN5A SCN8A SCN9A SELE SELP SEM1 SERPINA6 SERPINE1 SETD7 SF3B3 SGK1 SHBG SHH SI SIGMAR1 SIRT1 SIRT2 SLC10A1 SLC10A2 SLC13A5 SLC15A1 SLC16A1 SLC18A2 SLC18A3 SLC1A1 SLC1A3 SLC22A12 SLC22A2 SLC22A6 SLC27A1 SLC27A4 SLC28A2 SLC28A3 SLC29A1 SLC2A1 SLC2A2 SLC2A3 SLC47A1 SLC5A1 SLC5A2 SLC5A4 SLC6A1 SLC6A11 SLC6A13 SLC6A2 SLC6A3 SLC6A4 SLC6A5 SLC6A9 SLC8A1 SLC9A1 SMARCA2 SMO SMYD2 SNCA SNRK SOAT1 SOAT2 SORD SPHK1 SPHK2 SQLE SRC SRD5A1 SRD5A2 SREBF2 SSTR1 SSTR2 SSTR3 SSTR4 SSTR5 ST3GAL3 ST6GAL1 STAT1 STAT3 STAT6 STK10 STK16 STK17A STK17B STK38 STK39 STS SYK TAAR1 TACR1 TACR2 TACR3 TAOK2 TAS2R31 TBK1 TBXA2R TBXAS1 TDP1 TDP2 TEK TERT TGFB1 TGFBR1 TGFBR2 TGM1 TGM2 TH THRA THRB TK1 TK2 TKT TLR4 TLR7 TLR8 TLR9 TMIGD3 TMPRSS11D TNF TNK2 TNKS TNKS2 TNNC1 TNNI3 TNNI3K TNNT2 TOP1 TOP2A TPMT TPSAB1 TRHR TRPA1 TRPC3 TRPC6 TRPM8 TRPV1 TRPV4 TSPO TTK TTL TTR TUBB1 TUBB3 TXK TYK2 TYMP TYMS TYR TYRO3 UBA2 UBLCP1 UGCG UGT2B7 UPP1 UQCRB VARS1 VAV1 VCAM1 VCP VDR VEGFA VHL WDR5 WEE1 WNT3A XBP1 XDH XIAP XPO1 YARS1 YES1 YWHAG
